Source: Rummagene, which extracts columns of genes from supplementary tables. Genes are given as human symbols even where the study used another organism, and not in the table's order.

Genes (1475): ST8SIA1, NAGS, PIGH, INPP1, PLCH1, AKR1C1, AGL, FECH, NMNAT1, G6PC3, IMPDH1, SLC24A3, GALE, PI4KA, MT-CO3, MGAT4A, SLC7A10, GCNT2, ATP5MC1, SQLE, HS3ST3B1, AMY2A, PDE6G, NDST1, PIGN, FPGT, PTGS2, CYP51A1, CHST13, RDH14, RHBG, SLC4A8, NDUFV1, ATP1A1, PLPP1, COX7A1, ADK, MOGAT2, DNMT3A, CHST2, SHMT2, LPL, PLA2G2E, DCT, PFKFB3, PKLR, GRHPR, PFKP, GATM, UGCG, LCAT, HS2ST1, ATP1B1, MAN1A1, ISYNA1, SLC37A4, ACSS1, AMY2B, CA5A, NAGK, INPP5D, LGALS13, SLCO3A1, SLC17A3, CA5B, PLPBP, CYP39A1, SLC12A7, NDST4, AMPD3, CHPF2, SLC9A8, ALDOC, IDI1, CROT, EHHADH, MOXD1, ACADM, FLAD1, NME1, SLC35B4, INMT, PLCL1, TMEM54, ALG3, B3GAT3, ENPP3, SLC7A2, KMT2C, NDUFA11, CHKB, CYP3A7, ADH6, GLCE, SLC8A1, SLC6A9, FASN, SRM, ABCA1, AADAC, IMPA2, ADH5, GART, PGM1, AGMAT, SLC7A3, SLC27A5, PLCB1, NAGLU, HAO2, KHK, AGPAT2, DAD1, ALAS2, GLA, SLC9A7, ATP1A2, SLC2A12, SETD7, LRAT, SLC2A4, SPTLC2, COX6B1, CYB5D1, ATP6V0A1, SLC27A4, SLC18A1, GPD2, NPR1, AACS, DPM3, ST3GAL6, INPP4A, DGKA, PTGES2, SLC3A2, COQ7, B4GALT1, CKMT1B, CYP2C19, EHMT2, HSD11B2, PI4KB, FPGS, DLST, PC, HS3ST4, GMPS, SLC25A18, SLC25A5, CES2, UPB1, CHPT1, SLC16A1, SLC14A2, PDE2A, COX5A, ELOVL4, ALOX5, BDH1, GALNT6, CNDP1, PGK1, AMD1, NDUFAB1, UQCRB, UGP2, SLC9A5, BAAT, GCK, UCP2, SLC19A2, INPPL1, COX4I2, SLC35A1, NDUFS4, SLC2A8, DPYSL2, EBP, MCCC2, NNT, ATP6V1E1, SDR16C5, LIPG, HK2, SLC46A1, MDH1, AMPD2, PNLIPRP2, TMLHE, MPO, TKTL1, SLC25A1, HSD17B2, BCO1, PTGDS, UGT2B4, NDUFS3, AMY1C, ATP6V1G3, TPH1, MTHFD1, B3GAT1, PDE9A, CYP3A43, GFPT1, BTD, RHAG, SLC23A1, GGH, HSD3B2, COX7A2L, ACMSD, PIGU, VNN1, HAGH, LDHB, TYR, SEPHS1, GALT, ACAD8, PNP, KMT5A, CYP4F12, ENPP1, PAPSS1, SGMS1, AGPAT5, GALNT12, ETNK2, ETNPPL, GCDH, BPGM, SRD5A2, ATP5ME, ETFDH, DTYMK, ABCB11, ADCY5, COASY, SLC19A1, B3GNT4, GLB1, EHMT1, COX8C, ATP5MG, ACHE, PDE4C, SMS, ATP1B4, HAAO, PYCR3, CDO1, INPP5J, SLC26A6, ALPP, CDIPT, CLYBL, PANK1, MTHFR, B4GALT5, ALDH1A3, H6PD, CMPK1, NME2, DHCR24, UQCRQ, INPP5A, GFUS, SLC17A6, SLC4A10, DGKB, CTPS1, PGM2, RDH13, ENO2, NDUFA13, SLC5A5, PRODH2, GALNT10, DOLPP1, AK5, SLC24A4, ATP6V1D, AK4, ACYP1, RRM1, NUDT5, TGDS, NOS2, ATP5F1D, CHST14, PLCD1, GLS, FUT8, DCXR, HMGCLL1, ACOT12, TM7SF2, AANAT, RWDD2A, CPT1B, GMPPA, FADS2, TPH2, BCAT2, SLC24A1, MAN2A2, DGKD, GK2, GAPDHS, B3GALT4, PPAT, IMPA1, PRDX2, CS, PI4K2A, SLC26A3, UQCR11, AHCYL2, EXT2, ATP6V1B2, CYP1A1, CERT1, GBGT1, SLC32A1, GALNT15, ALDH1L1, COX7C, ATP6V0D2, SCLY, SLC27A3, PLCG1, ITPKA, ENO1, ATP6V0A4, HMGCL, ARG2, HSD17B3, CHIT1, SLC10A2, GMPPB, SLC17A5, B3GNT6, CYP11A1, DUT, SLC2A14, NDUFA5, ENTPD4, RPN1, BCAT1, NEU1, ENPP2, CDA, UQCR10, ALDH3B1, FBP1, AKR1A1, GAPDH, PIGT, SLC13A1, SLC10A1, PMVK, NMRK1, HK3, CHIA, AK1, CBS, GALNT7, SPR, ACP1, SLC6A2, NDUFB5, ADSS1, PGAM2, SLC26A1, SLC5A8, TYMP, NAGA, LDHC, CKB, PCYT2, PPA1, IP6K2, SLC35D1, BHMT, SORD, PIK3R5, CYP4F8, SUCLA2, ECHS1, ABAT, PDHX, NDUFS6, SLC25A11, SLC1A4, SLC6A5, ATP6V0A2, SLC4A2, SLC12A4, SEC11C, ENGASE, B3GNT5, ALDH7A1, TH, SLC4A9, PIK3CD, CA2, PIGV, NUDT9, PIGB, SLC12A1, SLC5A1, FTCD, SDHD, XYLT2, SLC7A7, SLC25A14, ATP5F1B, SLC16A10, ADCY6, COX7B, TPI1, PIGX, SYNJ1, PFAS, AKR1B1, AHCY, GAMT, SLC25A16, SLC34A2, GBE1, COQ3, ALOX12, HS3ST6, PLCD4, HGD, PCBD1, CHAT, PPCS, SLC29A3, PAPSS2, DPM1, PYCR1, FOLR1, CKMT2, UGDH, HSD3B7, NDST3, PCYT1B, LTA4H, PAH, PLA2G7, XYLB, IMPDH2, MAOA, SETDB2, NADSYN1, SUV39H2, PGP, GPAM, PLA2G2F, B3GNT8, INPP5E, AMT, DGKZ, HMGCS2, DCK, ST8SIA5, LCT, GGT1, HNMT, NSDHL, MPST, GCNT4, GCNT1, PDE6B, ENTPD3, AGPAT4, SLC1A1, CYP2F1, PCYT1A, ST3GAL1, LIPF, ST3GAL4, SLC22A4, TCIRG1, OPLAH, SLC17A8, CPT1C, ADH7, NT5C1B, GUCY1A1, ATP5MC3, LIPC, GNPDA1, ACAD10, ATP5F1E, MT-ND6, PEMT, CYP2C8, GNPAT, RRM2, PLA2G5, ADCY4, THTPA, ME2, NDUFS5, PLPP3, QTGAL, ATP6V1B1, PPA2, IDH3A, DMGDH, ATP4A, MGAT3, MGAT1, ALOX15, SLC6A1, SLC1A5, UMPS, ATP8A1, SLC2A5, PDE10A, CYP4F2, DOT1L, GALNT11, SLC1A7, RDH11, GPAA1, PDHA2, PIK3C2G, IDS, TST, UQCRH, PRODH, LDHD, ITPKC, PIK3CB, FUCA1, DGKQ, CYP7B1, HKDC1, BBOX1, SLC34A3, ENO3, TDO2, MAN2A1, ALG6, CKM, HAS3, SDHC, ADCY7, SLC27A1, PLCXD2, ALAS1, ECHDC2, SLC4A4, ACADSB, SLC7A11, PYGM, ST3GAL3, HAL, CA9, HS3ST2, MOGS, ITPKB, NDUFA2, SLC25A6, MDH2, ALPG, PSAT1, GALNT13, PIP4K2B, CD38, BPNT1, CHST7, ALDH5A1, AGA, TAT, ATP6V1H, SUCLG1, COMTD1, CYP1A2, PSPH, AKR7A2, PIGW, ACAD11, PGGHG, TXNRD2, ADSS2, CA7, SLC16A3, XYLT1, INPP5B, ALPL, AMY1A, GAL3ST1, GNS, EXTL3, CSGALNACT1, QPRT, DGUOK, B3GAT2, SLC12A2, SLC8A2, HADHB, CHKA, PLCB3, SLCO2A1, SEC11A, ADH4, GPX2, PIP5K1B, STARD3, GMPR, PDE5A, PDE6C, UCK2, ACADS, ATP2B1, OAT, UQCRFS1, NDUFB2, PLOD1, P4HA2, SPHK2, NT5E, HEXB, SDS, LTC4S, PNPLA4, TKTL2, COX7B2, SLC4A1, CYP24A1, GLUD2, SLC2A2, SLC13A2, ADCY1, SLC25A26, HMGCR, CHST1, ACSS2, SLC28A3, PYCR2, SPCS3, RENBP, CRLS1, GCAT, CTH, ATP1A3, PLA2G10, SLC1A3, CHST11, ST3GAL2, CAT, SLC25A10, NT5C2, TRDMT1, SLC6A4, OCRL, GUK1, PCCB, SLC27A2, STS, GCSH, HAS2, DNMT1, CLC, AQP8, SLC2A11, ACOX3, IDH2, PDE1B, DEGS1, ASS1, NDUFS8, ACOX1, PFKM, PPOX, GLDC, SLC25A3, XDH, RFK, AK3, SLC24A2, PIK3CA, MT-ND4, ADA, FH, CYP27A1, GNPDA2, ATP6V0D1, ABCC3, AOX1, PIK3C2B, AK2, ATP1A4, HSD17B1, PIK3R2, MAOB, SLC35A3, UROC1, SLC25A20, SLC5A3, SULT1A2, NDUFS2, COX6B2, COX6A2, AUH, GMDS, DHFR, DUOX2, CPT2, ASPA, PRPS1L1, TK1, PDE8B, COQ6, ALAD, COX8A, G6PD, GALNT4, ADCY3, MOGAT1, PNPO, MAN1C1, SLC35C1, TUSC3, GAA, ETFB, NT5C, CH25H, SYNJ2, EXTL2, LGSN, ADCY10, ALDH1A1, CYP27B1, ATP1B2, PIGQ, NDUFV2, B3GNT2, PDE11A, HAO1, PDXK, LSS, SLCO1B3, SLC4A7, GAD2, ANPEP, SLC12A5, SI, ABO, IDH3B, ARSB, EXT1, GLO1, SLC38A3, PHGDH, PMM2, HSD11B1, PLCZ1, ABCC4, SGSH, SLCO2B1, ACLY, NOS1, GPX4, CPS1, PIGP, SLC6A8, PDXP, GPI, SLC38A2, IPMK, CYP7A1, MMAA, A4GNT, UCK1, GCH1, PIGZ, ACSL5, SLC5A6, PIP5K1C, PLA2G2A, DHCR7, PKM, ALG12, DCTD, NDUFC1, GALNT8, HPRT1, CRAT, ALG8, PGLS, SULT1A3, CYP3A4, AASS, GPX6, PIGA, NDUFB7, DGAT1, GYG2, ALOX12B, HK1, HAGHL, HMOX1, NDUFA9, ATP6V1E2, MDH1B, SLC7A1, PFKFB1, VNN2, SCP2, PLA2G1B, ASNS, COX6C, SUCLG2, MAN1B1, SULT2A1, APRT, BCKDHB, UGT1A10, SLC4A3, CHPF, SLCO1A2, MAT1A, RDH8, RDH16, PDE8A, ETNK1, TPO, CEPT1, PRDX1, CAD, HADHA, CA3, MIOX, RDH5, PCK1, ACAT2, CA14, CA1, CA13, IDI2, ALDOB, ACSM1, CA4, MT-CO2, PGAM1, MANBA, HSD17B10, FUT1, CYP1B1, GALNT3, MT-ND4L, ATP5F1A, SUOX, PDE6A, SLC29A1, SLC9A3, B4GALNT1, ENTPD6, OXCT2, PIP4K2C, DPYD, UCP3, GUCY2F, GYS2, FUCA2, GSS, ALDH18A1, ATP2B2, GLRX2, ACSL1, SLC25A15, NDUFB6, KDSR, SLC8A3, BCKDHA, SLC22A1, MGST3, ATP6V1G1, ETFA, A4GALT, GUCY2D, SLC13A4, PNMT, GDA, SLC38A4, CYP17A1, PTGES, GAD1, PIPOX, SDHA, ME1, NDUFB3, ALDH9A1, CANT1, PIK3R3, COX5B, MT-ND2, IDUA, ACP2, MPI, CYP4A11, UGT2B7, HS3ST3A1, ECH1, GPT2, ADH1B, GALK2, ACOX2, ADH1C, SLC17A4, HMGCS1, GUSB, MVK, DPYS, DNMT3B, UQCRC2, HEXA, ACO2, SEPHS2, GLUD1, SLC2A3, SULT1A1, SCD, SLC23A2, ACSL4, SRD5A1, SLC2A1, SLC34A1, NDUFB8, ST6GALNAC3, MGST2, AKR1C4, DGAT2, BLVRA, B3GNT7, NANS, UST, SLC5A10, GPAT4, PGD, SLC5A9, NME6, B3GALNT1, MTHFD1L, KYAT1, PTGS1, GSR, SLC17A1, NPR2, FADS1, MLYCD, FUT9, SLC43A2, DPM2, CPOX, FDPS, NDUFA1, GNPNAT1, SLC2A6, ATP2B3, SLC5A2, ADCY2, NUDT2, PLCD3, GGT5, PHOSPHO1, SLC38A5, NT5M, PCCA, NDUFB10, CHST3, DDOST, SMPD3, ATP5MF, ALPI, NDUFB9, SPCS2, PNLIP, SLC7A9, GUCY2C, DAO, SLC26A11, ALDH2, MAN2B1, SOD1, PRDX3, SLC18A2, PLA2G12A, SLC25A12, PTEN, SLCO1B1, CHDH, PFKL, NDUFV3, HCST, HS3ST5, GALNT5, OLAH, DPYSL3, ACSL3, COQ2, PDE7B, ALG5, PGAP1, NMNAT3, OGDH, FCSK, ATIC, CYP21A2, EXTL1, NADK, PFKFB4, PCK2, IVD, GALNT2, PAFAH2, MAN2C1, AGPAT1, GUCY1B1, CHST6, SLC16A7, CYP4F3, PLPP2, RDH12, UGT2B17, SLC35A2, CHSY1, DHODH, SETDB1, SLC22A2, ACY3, EPX, HSD17B7, B4GALT3, TALDO1, UAP1L1, SUV39H1, SLC9A2, MCEE, FUT3, G6PC1, COXFA4, TBXAS1, GPD1, MGLL, IREB2, CYP19A1, CPT1A, IDO1, PIP5K1A, ADCY8, GK3, SOD2, GOT1, ALOX15B, GBA1, PIGK, ACOT8, PTS, UQCRC1, LDHAL6A, PLA2G6, HPD, PDE7A, SULT2B1, PAFAH1B2, ME3, SLC22A5, SLC26A9, SLC2A10, ARSA, ASAH1, B3GALT5, ATP5PF, PIGF, ATP6V1C1, PRPS2, SLC25A19, SPTLC1, B4GALT7, ST6GALNAC5, NDUFA3, SLC18A3, FBP2, ADHFE1, GNMT, DGKG, SLC4A5, UCP1, TYMS, PLA2G2D, GYS1, CSGALNACT2, PRPS1, CTPS2, MT-ND3, ALG1, CYP11B1, CSAD, ST6GALNAC6, HPGDS, TYRP1, DBT, LDHA, MMUT, GSTZ1, PDE1C, DGKI, SLC7A5, SLC25A4, ATP6V0C, SLC26A4, FOLR3, HS6ST2, DGKE, SLC16A8, PIK3CG, UGT1A8, ADCY9, SOD3, SLC6A7, PDE6D, AGPAT3, AMPD1, CDS2, PIKFYVE, PDE3A, MIA3, ATP6V1F, ATP6V1A, ALDH3A2, SLC9A1, SLC35D2, UAP1, NDUFS1, ADSL, MGAT2, ALG2, SLC26A8, IDH3G, CDS1, CYP46A1, GBA3, SC5D, PTDSS2, IP6K3, SLC25A2, SLC43A1, GANC, SARDH, MCAT, SULT1E1, ACACB, PYGB, CA12, PIP4K2A, SLC1A6, HAS1, TXNRD1, NEU4, SLC6A14, COMT, PIGG, CMAS, HS6ST3, PTGIS, ATP5PB, MTR, ST3GAL5, GPT, ACO1, HLCS, NDST2, SLC28A1, MTMR3, SHMT1, ENTPD2, GGCT, MTHFD2L, COX6A1, MCCC1, ATP4B, SLC20A2, PTDSS1, RPN2, PDE4D, ACAA1, GALNT9, SLC7A6, GPX3, SLC28A2, ATP2B4, PISD, MAT2A, SLC25A27, GPX1, NDUFA8, UEVLD, AOC3, PAFAH1B3, TXNRD3, TKT, UPP2, HSD3B1, PMM1, SLCO4A1, CHST4, PLCE1, UPP1, ALDH3A1, ABCC5, MTAP, SLC25A13, PFKFB2, DDO, KYNU, SLC38A1, AGXT, GLUL, MVD, GNE, GALC, PLD1, ALG10, SLC33A1, CERK, CYP2C9, AGPS, LALBA, ITPA, PIK3C3, SLC13A5, NSF, B3GALT6, PANK3, PLD2, B3GNT3, CHST5, DLAT, NDUFB1, DPAGT1, ADH1A, NOS3, GK, AADAT, MGAT5, PLOD2, ESD, ACACA, SLC5A7, ACAT1, CTSA, RBKS, ST6GALNAC2, ATP1B3, PGK2, AOC2, SLCO1C1, NNMT, P4HB, PLCG2, SLC13A3, ODC1, CYP2A13, TK2, FDFT1, PIGL, SLC14A1, MTHFS, SGPL1, PTGR3, DBH, NME3, CYP2E1, AGXT2, FAH, PIK3R1, ABCB4, SAT1, THNSL1, ALDH1A2, SLC25A22, PLCB2, RPIA, PIGO, SLC20A1, PIK3C2A, ALDH6A1, NDUFA7, HDC, UROS, IDH1, ENTPD1, DUOX1, MSMO1, CYP8B1, CHST12, HS6ST1, PIGC, TREH, GLRX, PIGM, ENTPD5, HMBS, PHYH, UROD, PDE4A, AK7, NT5C3A, SPCS1, HS3ST1, SLC6A13, AICDA, PGS1, PDE1A, CYP2C18, ALDH4A1, DGKH, HSD17B8, MANSC1, NDUFB4, ATP10A, BHMT2, SLC2A7, HSD17B4, QDPR, ST6GAL1, SLC9A4, GSTM1, NDUFS7, MGAT4B, PGM3, PYGL, HMOX2, ATP5F1C, PLOD3, RDH10, PDHA1, G6PC2, HIBCH, NEU2, SLC16A2, SLC35B2, GUCY1A2, RPE, SLC15A2, CYP11B2, COX7A2, NDUFA12, SLC5A11, SLC12A6, ASRGL1, C1GALT1, SLC6A3, PIGS, PDHB, ACYP2, TPK1, ECI1, PNLIPRP1, CYP3A5, NDUFA10, GCNT3, SDHB, SLC36A1, NME7, SLC12A3, GALNT14, SLC22A3, B4GALT2, AKR1D1, NME4, CYBRD1, CYP2D6, PDE6H, MGAM, OXCT1, MT-CYB, ASMT, MAN1A2, NDUFC2, GCLM, MAT2B, MTHFD2, ARG1, ATP5PD, PAICS, GALNT1, PDE4B, COX4I1, ST6GALNAC1, MT-ND1, GFPT2, ALDH3B2, GCLC, ATP5MC2, AMY1B, KMO, SLC5A12, GALK1, ACSL6, ATP6V1G2, CBR1, NMNAT2, CYP2A6, ACY1, SLC29A2, AMACR, ATP6V0E1, SLC6A6, BLVRB, SLC7A8, NDUFA6, LDHAL6B, GALNS, AQP9, IP6K1, GGPS1, CHSY3, UXS1, SLC2A13, AHCYL1, GOT2, SLC17A2, SLC3A1, ALDOA, OTC, CYC1, DDC, ATP6V0B, ATP6V1C2, SOAT1, HIBADH, SLC19A3, PANK4, ALDH1B1, DLD, SLC1A2, SLC26A7, SLC6A12, ACAD9, PPCDC, PAFAH1B1, PLCB4, GLS2, MT-ND5, SLC25A21, HADH, GYG1, PLA2G3, ACOT2, ASL, AMDHD2, UGT2B28, SAT2, ABCC1, PDE3B, GMPR2, SLC6A11, SGPP1, PANK2, SLC2A9, P4HA1, PLA2G4A, SLC17A7, SLC26A2, INPP4B, PLCH2
Column: mmc1.xls-TableS1-Unnamed_2
Caption: 02 2012. The reaction to gene mappings was updated with current gene IDs (see **Table S1**)  Table S1Reaction to gene mapping to current gene IDS

Paper: PMC4535456
